Paper: PMC4799544
Gene lists read by software from the paper's tables and supplementary files (Rummagene). Names were converted to human gene symbols, whatever the organism studied; row order is not kept.

Column: CMJ-129-174.nxml--Gene
Caption: (http://www.broad.mit.edu/mpg/haploview/). A total of 53 SNPs of 11 genes were selected as listed in **Table 1**  SNP evaluated, listed by gene, rs number, and base pairCOX-1COX-2TNF-αCYP2C9IL-1βPLA2G7GP2GP1BAF13B (gene of coagulation factor XIII)F13A1 (gene of coagulation factor XIII)TBXA2R
Genes (8): CYP2C9 F13A1 F13B GP1BA GP2 PLA2G7 PTGS2 TBXA2R
